Paper: PMC7336680
Source: Rummagene, which extracts columns of genes from supplementary tables. Genes are given as human symbols even where the study used another organism, and not in the table's order.

Column: 12872_2020_1596_MOESM1_ESM.xlsx-Sheet1-Symbol
Caption: Three datasets (GSE46224, GSE5260**1**)  Additional file 1. All differentially expressed genes between ICM and healthy control
Genes (1073): AAMDC, AARS1, AASS, ABCF2, ABHD11, ACSS3, ACTMAP, ACVRL1, ADAM15, ADAMTS9, ADAMTSL2, ADAR, ADGRA2, ADGRF5, ADH1B, AEBP1, AGO1, AHCY, AKAP11, AKAP8, AKTIP, ALDH9A1, ALG13, ALG3, ALPL, AMD1, AMPH, AMZ2, ANAPC13, ANGPTL8, ANKMY2, ANKRD2, ANKRD34C, ANO1, ANP32A, ANPEP, ANTXR1, ANXA3, ANXA4, ANXA7, AOC3, AOX1, AP3M2, APEX1, APLNR, APLP1, APLP2, APOBEC3G, AQP3, AQR, ARAF, ARFGAP3, ARHGAP1, ARHGAP17, ARHGEF3, ARMCX1, ARMCX2, ARMCX6, ART3, ASB7, ASMTL, ASPN, ASPSCR1, ATP1A1, ATP1B1, ATP2A2, ATP8B2, ATRAID, ATXN10, AUTS2, AVEN, AZGP1, B4GALT3, B4GALT4, B4GALT5, BAZ2B, BBOF1, BCKDHB, BCL2L1, BCL2L13, BCL6, BDH2, BGN, BHLHE41, BID, BLM, BMP6, BMP7, BNC2, BPHL, BRD3, BRD4, BTD, BTN3A3, C14orf132, C1QTNF1, C1orf21, C1orf54, C21orf91, C2orf68, CA14, CA3, CACNA2D2, CADPS2, CALCOCO2, CAMK2G, CAMKK2, CAMLG, CAND2, CASP1, CAT, CAVIN1, CBS, CBY1, CCDC69, CCDC86, CCDC90B, CCL5, CCNB1IP1, CCND3, CCNG1, CCNG2, CCNI, CCR10, CCS, CCT7, CD163, CD38, CD59, CD83, CDC42EP4, CDC50B, CDH19, CDK17, CDK2, CDKN1B, CDS1, CEBPB, CEBPD, CENPA, CEP350, CERS2, CETN2, CETN3, CFAP20, CFH, CFI, CFLAR, CGGBP1, CHD1, CHD3, CHKB, CHMP5, CHN1, CHUK, CIAO1, CIDEB, CILP, CIRBP, CLBA1, CLC, CLEC11A, CLK2, CLPP, CLSTN1, CLTCL1, CNNM4, COA4, COG4, COL10A1, COL14A1, COL15A1, COL16A1, COL1A1, COL1A2, COL21A1, COL3A1, COL5A1, COL5A2, COL8A1, COL8A2, COLGALT2, COLQ, COMMD8, COMP, COPS3, COPS7B, COPZ2, CP, CPE, CPM, CPQ, CRABP2, CRHBP, CRISPLD2, CRY2, CRYM, CSDC2, CSTPP1, CTC1, CTF1, CTNNA1, CTSF, CTSK, CTSO, CUL1, CUX1, CX3CL1, CXCL12, CXCL14, CYP11A1, CYP27A1, CYP2J2, CYP46A1, CYP4B1, DACT1, DAZAP1, DBT, DCTN6, DDAH2, DDB2, DDHD2, DDIT3, DDX39A, DDX60, DEGS1, DELE1, DENND4B, DERA, DES, DESI1, DET1, DEXI, DHRS1, DHRS11, DHX40, DKK2, DLAT, DLG4, DMPK, DNAJB9, DNM2, DOC2A, DOCK1, DOCK9, DPT, DPY19L1, DPYSL3, DRAP1, DTWD1, DTX4, DUSP26, DYNC1H1, DYNC2LI1, DYRK1B, E2F8, EAPP, ECM2, ECSIT, EDEM3, EDNRA, EDNRB, EEIG1, EFCC1, EFEMP1, EFEMP2, EGLN1, EGR1, EGR2, EHD3, EIF3I, EIF4EBP1, EIF4EBP2, EIF4G1, EIF5, ELOC, EMC6, EMC8, ENO2, ENPP2, ENPP4, ENTR1, EOLA2, EPHA3, EPHX2, ERCC5, ERLIN2, ESR1, ESRRA, ETNPPL, ETV4, EVL, EXOC7, EXOSC4, EXT1, EZR, F10, F2R, FADS3, FAM107A, FAM110B, FAM117A, FANCL, FAP, FAT1, FBLN1, FBXL2, FBXL5, FCER1A, FCER1G, FCN3, FDFT1, FERMT1, FEZ1, FGF1, FGF14, FGF22, FGF7, FGGY, FKBP4, FKBP5, FLAD1, FLOT1, FMOD, FRMD4B, FRZB, FSCN1, FUT8, FXR2, FYN, FZD1, FZD7, GAB2, GABARAPL2, GABPA, GADD45B, GALK2, GALNT11, GAS2L1, GATA6, GATM, GCGR, GDF10, GEMIN8, GET3, GFAP, GFOD1, GFPT2, GGCT, GGT5, GHR, GJC1, GLOD4, GLT8D2, GLUL, GMPR, GNA14, GNB5, GNMT, GNS, GOLGA3, GON4L, GPR4, GPRASP1, GPRC5B, GPS2, GPSM2, GPT, GPX3, GRAMD2B, GRB14, GRN, GRPEL1, GSDME, GSPT1, GSTM5, GTF2E1, GTF3A, GTPBP6, GUCY1B1, H2AC6, H2AZ1, H2BC17, HADHB, HAMP, HAPLN1, HARS2, HAUS6, HBB, HCLS1, HDAC9, HEATR6, HEG1, HEMK1, HERC5, HERC6, HEXA, HIF3A, HINT1, HIPK3, HK2, HLTF, HMG20B, HMGB2, HMGB3, HMGCL, HMGN1, HMGN2, HMOX2, HNRNPU, HOPX, HPGDS, HPRT1, HRH2, HSPA2, HSPA9, HSPB2, HSPE1, HTR2B, HTRA1, HYAL2, HYOU1, ICAM2, IFI44, IFI44L, IFIT3, IFITM2, IFITM3, IFNGR1, IGF1, IGF2R, IGFBP7, IK, IL15RA, IL17RA, IL17RC, IL33, ILRUN, IMP3, INTS12, INTS14, IPO7, IREB2, IRF2, IRF2BP1, IRS2, ITFG1, ITGA5, ITGAX, ITGB5, ITGBL1, ITIH5, ITPKC, ITPRID2, JAK1, JAK2, JAM3, JUP, KAT7, KAZALD1, KCNA5, KCNB1, KCNH2, KCNIP2, KCNK1, KCNN3, KCNS3, KCTD12, KDELR3, KDM3B, KDM4B, KDR, KHDRBS1, KIAA0040, KIF13B, KIF1B, KIF3C, KLF6, KLHL41, KRT6B, KRT8, KTN1, LAD1, LAMA4, LAMA5, LAMB2, LAPTM4B, LAPTM5, LEPROTL1, LETMD1, LGI2, LIFR, LIMA1, LIN7C, LMCD1, LNPEP, LOXL1, LPCAT3, LPIN1, LRRC17, LRRFIP2, LSAMP, LSS, LTBP2, LTBP3, LUM, LYRM9, LYSET, LYVE1, MAD2L1, MAGED2, MAGEH1, MAN1A1, MAN1B1, MAN1C1, MANEA, MAP1A, MAP1LC3B, MAP2K1, MAP2K5, MAP3K5, MAP3K6, MARK3, MATCAP2, MBNL1, MC1R, MCFD2, MCM3AP, MDFIC, MEIS1, MEOX2, METAP1, MFAP3, MFAP4, MFHAS1, MFSD6, MID1, MID1IP1, MKNK2, MKRN1, MME, MN1, MNS1, MOAP1, MOG, MOXD1, MPDU1, MPP3, MPST, MPV17, MRC2, MRPL18, MRPL3, MRPL34, MRPS12, MRPS15, MRPS17, MT1M, MT1X, MTCH1, MTCH2, MTERF3, MTMR1, MTMR14, MTRR, MTUS1, MX1, MXRA5, MXRA7, MYBL1, MYDGF, MYH10, MYH6, MYO16, MYO1D, MYOC, MYOF, MYOZ1, NACA, NAMPT, NANS, NAP1L3, NAP1L4, NBL1, NCDN, NCOA3, NDFIP1, NDN, NDRG4, NDUFAF4, NDUFV2, NECAB3, NEK3, NENF, NES, NFASC, NFYC, NGF, NID1, NID2, NIPA2, NKX2-5, NOP10, NOP16, NOX4, NPPA, NPR3, NR0B2, NRAP, NRAS, NRIP2, NRXN2, NSDHL, NSG1, NSG2, NT5DC2, NT5E, NUP62CL, NUP88, NXPH3, NYNRIN, OAT, ODC1, OGDH, OGDHL, OLFML1, OLFML2A, OLFML2B, OLFML3, OMD, OPLAH, OPN3, ORAI3, ORC3, OS9, OSBPL11, OSBPL2, OSGIN2, OSMR, OTUD4, P2RY2, P3H2, P3H3, P4HTM, PAFAH1B2, PAFAH2, PAK1IP1, PAK4, PALLD, PALS1, PAM, PAMR1, PAPSS2, PARD3, PARN, PBLD, PCCB, PCNT, PCOLCE2, PCSK5, PCYOX1L, PDGFC, PDGFD, PDGFRL, PDLIM3, PDLIM5, PDPN, PDS5A, PELP1, PENK, PER2, PEX12, PGAM1, PGAP3, PGAP4, PGBD5, PGD, PHACTR4, PHB1, PHLDA1, PIAS1, PID1, PIGK, PIK3C2A, PIK3C2B, PIK3IP1, PIK3R3, PIN1, PIP4K2B, PIR, PITPNC1, PKD2, PKIG, PLA2G2A, PLAA, PLAGL1, PLBD1, PLCE1, PLEKHA1, PLEKHA6, PLEKHB1, PLEKHO1, PLIN2, PLIN3, PLPP3, PLPPR4, PLS3, PLSCR4, PLXDC1, PMM1, PMP22, PMS1, PNMA1, PNRC2, PODXL, POGLUT1, POGZ, POLD2, POLE3, POLR1D, POLR2A, POLR2G, POLR2L, POP5, POP7, POSTN, PPARA, PPCS, PPDPF, PPEF1, PPL, PPP1CC, PPP1R14B, PPP1R3C, PPP3CB, PPP3CC, PPP4R2, PPP4R3A, PPT1, PQBP1, PRCC, PRCP, PRDX1, PRDX6, PRKCH, PRKD3, PRMT2, PRMT5, PROM1, PSMA3, PSMB3, PSMC3, PSMD12, PSMD5, PSMD8, PTEN, PTGER3, PTGIS, PTH1R, PTN, PTP4A2, PTPRA, PTPRE, PTPRG, PTPRN2, PTRH2, PVR, PWP2, QPCT, R3HDM2, RAB11B, RAB1A, RAB40B, RAB7A, RAB9A, RABGAP1L, RABGGTA, RABL3, RAD1, RAD23A, RAF1, RAMP1, RAMP2, RANGRF, RARRES1, RARRES2, RASL11B, RASSF4, RBM19, RDH11, RECK, REEP5, REM1, RERGL, REV1, RFX5, RGCC, RGL1, RGS11, RGS3, RGS4, RHAG, RHBDF2, RHOD, RIN2, RNF126, RNF14, RNF2, RNMT, RPGR, RPL14, RPL35, RPL6, RPLP0, RPLP1, RPP38, RPP40, RPRD2, RPS14, RPS16, RPS23, RPS5, RPS6KA2, RRS1, RSAD2, RTF2, RTL8A, RUNX3, RUSF1, S100A3, S100A9, S100PBP, SAMHD1, SAP30BP, SARM1, SCAP, SCARA3, SCARB2, SCG5, SCRG1, SCRN1, SCUBE2, SEC14L1, SEC31A, SELENOW, SELP, SEMA3G, SERBP1, SERPINA3, SERPINB8, SERPINE2, SERPINI1, SETD3, SFRP4, SGCE, SGCG, SGSM2, SH3YL1, SIPA1L1, SKP1, SLC11A2, SLC16A2, SLC16A4, SLC1A3, SLC22A5, SLC25A28, SLC25A36, SLC25A46, SLC29A2, SLC2A10, SLC30A1, SLC35A5, SLC35B1, SLC38A1, SLC38A2, SLC39A1, SLC39A14, SLC6A1, SLC7A6, SLC9A1, SLCO3A1, SLCO4A1, SLIT3, SMAD7, SMC1A, SMPD2, SMPDL3A, SNCA, SNCAIP, SNRPB, SNRPG, SOD3, SOS1, SOX10, SOX13, SOX4, SPACA9, SPAG16, SPARC, SPCS2, SPINT2, SPTAN1, SPTSSA, SRBD1, SREBF1, SRGN, SRPK3, SSPN, SSUH2, ST8SIA5, STAG1, STAT3, STAT4, STAU1, STEAP4, STEEP1, STK17A, STK38L, STOM, STOML2, STRAP, STX4, STXBP2, SULF1, SULT1A1, SUN2, SVEP1, SVIL, SYCE1L, SYNPO2L, TAPBP, TBC1D2B, TBX3, TCEA2, TCF12, TCF7L1, TDRD7, TENM4, TERF2IP, TEX30, TFF3, TGFBI, TGFBR2, TGFBR3, TGM2, THAP10, THAP12, THBS2, THBS3, THBS4, THOC5, THY1, THYN1, TIMP3, TIMP4, TLE4, TM7SF2, TMBIM6, TMC6, TMEM11, TMEM131L, TMEM140, TMEM231, TMEM242, TMEM38B, TMEM70, TMEM80, TMX2, TMX4, TNMD, TOMM70, TPGS2, TPM3, TPRKB, TPST2, TRABD, TRAF5, TRANK1, TRAPPC3, TRIL, TRIM22, TRIM26, TRIP10, TRMT5, TRMU, TRPC1, TRRAP, TSEN2, TSEN34, TSPAN9, TSPYL2, TTC23, TTC9, TTLL12, TUBA1A, TUBA1C, TUBB4B, TUSC2, UAP1, UBB, UBC, UBE2G2, UBE2L6, UBE2M, UBE3C, UBE4B, UBIAD1, UBN1, UBTD1, UCHL1, UFSP2, UGP2, UNC13B, UNC5B, USO1, USP22, VAMP3, VAMP4, VAMP5, VASH1, VASH2, VAV2, VCAN, VCL, VCPIP1, VEGFC, VEZF1, VGLL4, VIPAS39, VPS11, VPS13D, VPS35, VPS35L, VPS8, VSIG4, VSNL1, WARS1, WBP4, WDR48, WLS, XIAP, XPC, XRCC4, YBX1, YEATS2, YES1, YPEL1, ZBTB16, ZBTB22, ZBTB43, ZC2HC1A, ZC3H4, ZDHHC14, ZDHHC3, ZEB2, ZMAT3, ZMPSTE24, ZNF14, ZNF146, ZNF212, ZNF32, ZNF329, ZNF337, ZNF365, ZNF415, ZNF423, ZNF516, ZNF562, ZNF593, ZNF671, ZNF682, ZNF83, ZSCAN31

Column: 12872_2020_1596_MOESM1_ESM.xlsx-Up-Symbol
Caption: Three datasets (GSE46224, GSE5260**1**)  Additional file 1. All differentially expressed genes between ICM and healthy control
Genes (576): ABHD11, ACTMAP, ADAMTSL2, ADAR, ADGRA2, AEBP1, AGO1, AKAP11, ALDH9A1, ALG13, AMPH, AMZ2, ANAPC13, ANKMY2, ANKRD34C, ANO1, ANP32A, ANTXR1, ANXA4, ANXA7, AOC3, AP3M2, APLNR, APLP1, APLP2, APOBEC3G, ARHGAP1, ARHGAP17, ARHGEF3, ARMCX1, ARMCX2, ARMCX6, ASB7, ASMTL, ASPN, ATP8B2, ATRAID, ATXN10, AUTS2, BAZ2B, BBOF1, BDH2, BGN, BHLHE41, BMP6, BNC2, BPHL, BRD3, BTD, BTN3A3, C14orf132, C1orf54, C21orf91, C2orf68, CA3, CACNA2D2, CAMK2G, CAMKK2, CAMLG, CAND2, CASP1, CAT, CAVIN1, CBY1, CCDC90B, CCL5, CCNG2, CCNI, CCR10, CCS, CD83, CDC50B, CDKN1B, CENPA, CETN2, CETN3, CFAP20, CFH, CFI, CHD3, CHKB, CHMP5, CHN1, CIDEB, CILP, CIRBP, CLBA1, CLC, CLEC11A, CLK2, CLSTN1, CLTCL1, CNNM4, COG4, COL10A1, COL14A1, COL15A1, COL16A1, COL1A1, COL1A2, COL21A1, COL3A1, COL5A1, COL5A2, COL8A1, COL8A2, COLGALT2, COLQ, COMMD8, COMP, COPS7B, COPZ2, CP, CPE, CPQ, CRABP2, CRHBP, CRY2, CRYM, CSTPP1, CTC1, CTF1, CTSF, CTSK, CTSO, CUX1, CX3CL1, CXCL12, CXCL14, CYP11A1, CYP27A1, CYP2J2, CYP46A1, DACT1, DCTN6, DDAH2, DDB2, DDHD2, DDIT3, DDX60, DELE1, DET1, DHRS1, DHRS11, DHX40, DKK2, DLG4, DOC2A, DOCK1, DPT, DPYSL3, DTX4, DUSP26, DYNC1H1, DYNC2LI1, DYRK1B, EAPP, ECM2, EDNRA, EEIG1, EFCC1, EFEMP1, EFEMP2, EGR1, EGR2, EHD3, ENO2, ENPP2, EPHA3, EPHX2, ERCC5, ERLIN2, ESR1, ETV4, EVL, EXOC7, EXT1, F10, F2R, FAM110B, FAM117A, FANCL, FAP, FAT1, FBLN1, FBXL2, FCER1A, FDFT1, FERMT1, FEZ1, FGF1, FGF14, FGGY, FMOD, FRMD4B, FRZB, FSCN1, FUT8, FYN, FZD1, FZD7, GAB2, GABARAPL2, GALNT11, GATA6, GATM, GDF10, GEMIN8, GFAP, GHR, GLOD4, GLT8D2, GNA14, GNB5, GOLGA3, GON4L, GPRASP1, GRN, GSDME, GSTM5, GTF2E1, GUCY1B1, H2AC6, HAPLN1, HARS2, HBB, HDAC9, HEATR6, HEG1, HEMK1, HERC5, HERC6, HEXA, HLTF, HMGB2, HMGB3, HMGCL, HMGN1, HMGN2, HPGDS, HPRT1, HSPA2, HTR2B, HTRA1, IFI44, IFI44L, IFIT3, IGF1, IGFBP7, IK, IL33, INTS14, IRF2, IRF2BP1, ITFG1, ITGAX, ITGB5, ITGBL1, ITIH5, JAK2, JAM3, KAT7, KAZALD1, KCNA5, KCNN3, KCNS3, KDELR3, KDM3B, KHDRBS1, KIF13B, KIF3C, LAMA4, LAMB2, LAPTM4B, LEPROTL1, LETMD1, LGI2, LIMA1, LOXL1, LRRC17, LTBP2, LTBP3, LUM, LYRM9, MAD2L1, MAGED2, MAGEH1, MAN1B1, MAN1C1, MAP1A, MAP2K5, MC1R, MDFIC, MEOX2, MFAP4, MID1, MKRN1, MME, MN1, MNS1, MOAP1, MOXD1, MPV17, MRC2, MX1, MXRA5, MXRA7, MYBL1, MYH10, MYO1D, MYOC, MYOF, MYOZ1, NACA, NAP1L3, NAP1L4, NBL1, NCDN, NDFIP1, NDN, NECAB3, NEK3, NENF, NES, NFASC, NFYC, NID2, NOX4, NPPA, NPR3, NR0B2, NRIP2, NRXN2, NSG2, NT5E, NUP62CL, NXPH3, NYNRIN, OAT, ODC1, OGDHL, OLFML1, OLFML2A, OLFML2B, OLFML3, OMD, ORAI3, ORC3, OS9, OSBPL2, OSGIN2, P3H2, P3H3, P4HTM, PAFAH1B2, PAFAH2, PAK4, PAM, PAMR1, PARN, PBLD, PCCB, PCOLCE2, PCSK5, PCYOX1L, PDGFC, PDGFD, PDGFRL, PDLIM3, PELP1, PENK, PER2, PEX12, PGAM1, PGAP3, PGAP4, PGBD5, PHLDA1, PIGK, PIK3C2B, PIK3IP1, PIN1, PIP4K2B, PKD2, PKIG, PLAGL1, PLBD1, PLCE1, PLEKHA6, PLEKHB1, PLPPR4, PLS3, PLSCR4, PLXDC1, PMM1, PMS1, PNMA1, PNRC2, POGZ, POLR2A, POLR2G, POP5, POSTN, PPCS, PPDPF, PPP1R3C, PPP3CB, PPT1, PRCP, PRMT2, PROM1, PTGIS, PTN, PTPRA, PTPRN2, QPCT, R3HDM2, RAB11B, RAB40B, RABGAP1L, RABL3, RAMP2, RARRES2, RASL11B, RDH11, RECK, REM1, RERGL, RFX5, RGL1, RGS11, RGS3, RGS4, RIN2, RNF2, RNMT, RPRD2, RSAD2, RTF2, RUNX3, RUSF1, S100PBP, SARM1, SCARA3, SCG5, SCRG1, SCRN1, SCUBE2, SEC31A, SELP, SEMA3G, SERPINE2, SERPINI1, SETD3, SFRP4, SGCE, SGCG, SGSM2, SH3YL1, SIPA1L1, SKP1, SLC16A2, SLC16A4, SLC2A10, SLC30A1, SLC35A5, SLC6A1, SLC9A1, SLIT3, SMAD7, SNCA, SNCAIP, SOD3, SOX13, SOX4, SPACA9, SPAG16, SPARC, SPINT2, SPTAN1, SRBD1, SRPK3, SSPN, SSUH2, ST8SIA5, STAT4, STAU1, STEEP1, STK38L, SULF1, SULT1A1, SVEP1, SVIL, SYCE1L, SYNPO2L, TAPBP, TBC1D2B, TCEA2, TCF12, TCF7L1, TDRD7, TENM4, TERF2IP, TFF3, TGFBI, THAP10, THAP12, THBS2, THBS3, THBS4, THY1, THYN1, TLE4, TM7SF2, TMC6, TMEM131L, TMEM140, TMEM231, TMEM242, TMEM80, TNMD, TPGS2, TPM3, TRAF5, TRANK1, TRIL, TRIM22, TRIM26, TRMT5, TRPC1, TRRAP, TSEN34, TSPAN9, TTC23, TTC9, TUBA1A, UBB, UBE2L6, UCHL1, UFSP2, UNC5B, USP22, VAMP3, VASH1, VAV2, VCAN, VEGFC, VGLL4, VIPAS39, VPS11, VPS35, VPS35L, VPS8, VSNL1, WDR48, WLS, XPC, YEATS2, YPEL1, ZBTB22, ZC2HC1A, ZC3H4, ZDHHC14, ZEB2, ZMAT3, ZNF14, ZNF212, ZNF329, ZNF337, ZNF365, ZNF415, ZNF423, ZNF516, ZNF671, ZNF83, ZSCAN31

Column: 12872_2020_1596_MOESM1_ESM.xlsx-Down-Symbol
Caption: Three datasets (GSE46224, GSE5260**1**)  Additional file 1. All differentially expressed genes between ICM and healthy control
Genes (497): AAMDC, AARS1, AASS, ABCF2, ACSS3, ACVRL1, ADAM15, ADAMTS9, ADGRF5, ADH1B, AHCY, AKAP8, AKTIP, ALG3, ALPL, AMD1, ANGPTL8, ANKRD2, ANPEP, ANXA3, AOX1, APEX1, AQP3, AQR, ARAF, ARFGAP3, ART3, ASPSCR1, ATP1A1, ATP1B1, ATP2A2, AVEN, AZGP1, B4GALT3, B4GALT4, B4GALT5, BCKDHB, BCL2L1, BCL2L13, BCL6, BID, BLM, BMP7, BRD4, C1QTNF1, C1orf21, CA14, CADPS2, CALCOCO2, CBS, CCDC69, CCDC86, CCNB1IP1, CCND3, CCNG1, CCT7, CD163, CD38, CD59, CDC42EP4, CDH19, CDK17, CDK2, CDS1, CEBPB, CEBPD, CEP350, CERS2, CFLAR, CGGBP1, CHD1, CHUK, CIAO1, CLPP, COA4, COPS3, CPM, CRISPLD2, CSDC2, CTNNA1, CUL1, CYP4B1, DAZAP1, DBT, DDX39A, DEGS1, DENND4B, DERA, DES, DESI1, DEXI, DLAT, DMPK, DNAJB9, DNM2, DOCK9, DPY19L1, DRAP1, DTWD1, E2F8, ECSIT, EDEM3, EDNRB, EGLN1, EIF3I, EIF4EBP1, EIF4EBP2, EIF4G1, EIF5, ELOC, EMC6, EMC8, ENPP4, ENTR1, EOLA2, ESRRA, ETNPPL, EXOSC4, EZR, FADS3, FAM107A, FBXL5, FCER1G, FCN3, FGF22, FGF7, FKBP4, FKBP5, FLAD1, FLOT1, FXR2, GABPA, GADD45B, GALK2, GAS2L1, GCGR, GET3, GFOD1, GFPT2, GGCT, GGT5, GJC1, GLUL, GMPR, GNMT, GNS, GPR4, GPRC5B, GPS2, GPSM2, GPT, GPX3, GRAMD2B, GRB14, GRPEL1, GSPT1, GTF3A, GTPBP6, H2AZ1, H2BC17, HADHB, HAMP, HAUS6, HCLS1, HIF3A, HINT1, HIPK3, HK2, HMG20B, HMOX2, HNRNPU, HOPX, HRH2, HSPA9, HSPB2, HSPE1, HYAL2, HYOU1, ICAM2, IFITM2, IFITM3, IFNGR1, IGF2R, IL15RA, IL17RA, IL17RC, ILRUN, IMP3, INTS12, IPO7, IREB2, IRS2, ITGA5, ITPKC, ITPRID2, JAK1, JUP, KCNB1, KCNH2, KCNIP2, KCNK1, KCTD12, KDM4B, KDR, KIAA0040, KIF1B, KLF6, KLHL41, KRT6B, KRT8, KTN1, LAD1, LAMA5, LAPTM5, LIFR, LIN7C, LMCD1, LNPEP, LPCAT3, LPIN1, LRRFIP2, LSAMP, LSS, LYSET, LYVE1, MAN1A1, MANEA, MAP1LC3B, MAP2K1, MAP3K5, MAP3K6, MARK3, MATCAP2, MBNL1, MCFD2, MCM3AP, MEIS1, METAP1, MFAP3, MFHAS1, MFSD6, MID1IP1, MKNK2, MOG, MPDU1, MPP3, MPST, MRPL18, MRPL3, MRPL34, MRPS12, MRPS15, MRPS17, MT1M, MT1X, MTCH1, MTCH2, MTERF3, MTMR1, MTMR14, MTRR, MTUS1, MYDGF, MYH6, MYO16, NAMPT, NANS, NCOA3, NDRG4, NDUFAF4, NDUFV2, NGF, NID1, NIPA2, NKX2-5, NOP10, NOP16, NRAP, NRAS, NSDHL, NSG1, NT5DC2, NUP88, OGDH, OPLAH, OPN3, OSBPL11, OSMR, OTUD4, P2RY2, PAK1IP1, PALLD, PALS1, PAPSS2, PARD3, PCNT, PDLIM5, PDPN, PDS5A, PGD, PHACTR4, PHB1, PIAS1, PID1, PIK3C2A, PIK3R3, PIR, PITPNC1, PLA2G2A, PLAA, PLEKHA1, PLEKHO1, PLIN2, PLIN3, PLPP3, PMP22, PODXL, POGLUT1, POLD2, POLE3, POLR1D, POLR2L, POP7, PPARA, PPEF1, PPL, PPP1CC, PPP1R14B, PPP3CC, PPP4R2, PPP4R3A, PQBP1, PRCC, PRDX1, PRDX6, PRKCH, PRKD3, PRMT5, PSMA3, PSMB3, PSMC3, PSMD12, PSMD5, PSMD8, PTEN, PTGER3, PTH1R, PTP4A2, PTPRE, PTPRG, PTRH2, PVR, PWP2, RAB1A, RAB7A, RAB9A, RABGGTA, RAD1, RAD23A, RAF1, RAMP1, RANGRF, RARRES1, RASSF4, RBM19, REEP5, REV1, RGCC, RHAG, RHBDF2, RHOD, RNF126, RNF14, RPGR, RPL14, RPL35, RPL6, RPLP0, RPLP1, RPP38, RPP40, RPS14, RPS16, RPS23, RPS5, RPS6KA2, RRS1, RTL8A, S100A3, S100A9, SAMHD1, SAP30BP, SCAP, SCARB2, SEC14L1, SELENOW, SERBP1, SERPINA3, SERPINB8, SLC11A2, SLC1A3, SLC22A5, SLC25A28, SLC25A36, SLC25A46, SLC29A2, SLC35B1, SLC38A1, SLC38A2, SLC39A1, SLC39A14, SLC7A6, SLCO3A1, SLCO4A1, SMC1A, SMPD2, SMPDL3A, SNRPB, SNRPG, SOS1, SOX10, SPCS2, SPTSSA, SREBF1, SRGN, STAG1, STAT3, STEAP4, STK17A, STOM, STOML2, STRAP, STX4, STXBP2, SUN2, TBX3, TEX30, TGFBR2, TGFBR3, TGM2, THOC5, TIMP3, TIMP4, TMBIM6, TMEM11, TMEM38B, TMEM70, TMX2, TMX4, TOMM70, TPRKB, TPST2, TRABD, TRAPPC3, TRIP10, TRMU, TSEN2, TSPYL2, TTLL12, TUBA1C, TUBB4B, TUSC2, UAP1, UBC, UBE2G2, UBE2M, UBE3C, UBE4B, UBIAD1, UBN1, UBTD1, UGP2, UNC13B, USO1, VAMP4, VAMP5, VASH2, VCL, VCPIP1, VEZF1, VPS13D, VSIG4, WARS1, WBP4, XIAP, XRCC4, YBX1, YES1, ZBTB16, ZBTB43, ZDHHC3, ZMPSTE24, ZNF146, ZNF32, ZNF562, ZNF593, ZNF682

Column: 12872_2020_Article_1596.nxml--Symbol
Caption: Three datasets (GSE**4**)  The top 40 DEGs in ICMHMGN2LUMASPNTRMT5HTRA1MXRA5ARHGAP1FRZBEVLMYH10AP3M2LAMA4HBBCTSKECM2MN1THBS4NFASCSCUBE2NPPAFCN3HMOX2SERPINA3SLCO4A1MARK3FKBP5HOPXGLULATP1A1AMD1AASSCSDC2MYH6PALLDSLC7A6PRDX6BCL2L1PPP3CCMAP2K1RRS1
Genes (40): AASS, AMD1, AP3M2, ARHGAP1, ASPN, ATP1A1, BCL2L1, CSDC2, CTSK, ECM2, EVL, FCN3, FKBP5, FRZB, GLUL, HBB, HMGN2, HMOX2, HOPX, HTRA1, LAMA4, LUM, MAP2K1, MARK3, MN1, MXRA5, MYH10, MYH6, NFASC, NPPA, PALLD, PPP3CC, PRDX6, RRS1, SCUBE2, SERPINA3, SLC7A6, SLCO4A1, THBS4, TRMT5
